Paper: PMC11550399
Gene lists read by software from the paper's tables and supplementary files (Rummagene). Names were converted to human gene symbols, whatever the organism studied; row order is not kept.

Column: 42003_2024_7163_MOESM1_ESM.pdf-33-Unnamed_2
Genes (5): ESR1, ESR2, ESRRA, ESRRB, GPER1
